Paper: PMC10208958 (part 1 of 2)
Source: Rummagene, which extracts columns of genes from supplementary tables. Genes are given as human symbols even where the study used another organism, and not in the table's order.

Column: 41380_2022_1937_MOESM1_ESM.xlsx-PSD95_SAINT_Analysis-PreyGene
Caption: levels. The patient mutations showed a general decrease in the number of hits, with 2**6**  Supplementary Tables
Genes (2066): AACS, AAK1, AARS1, ABAT, ABCB7, ABCD3, ABCF1, ABCF2, ABCF3, ABHD16A, ABHD6, ABI1, ABI2, ABLIM1, ABLIM2, ABLIM3, ABR, ABRAXAS2, ABTB3, ACACA, ACACB, ACAD8, ACADL, ACADSB, ACADVL, ACAP2, ACAT1, ACLY, ACO1, ACO2, ACOT13, ACOT7, ACOT9, ACP1, ACP6, ACSL3, ACSL4, ACSL6, ACSS2, ACTC1, ACTN1, ACTN4, ACTR1A, ACTR1B, ACTR2, ACTR3, ACTR3B, ACYP2, ADAM22, ADAP2, ADAR, ADCK1, ADD1, ADD2, ADD3, ADGRA1, ADGRB1, ADGRB2, ADGRB3, ADGRL1, ADGRL3, ADI1, ADNP, ADO, ADPRH, ADSL, AFDN, AFG3L2, AGAP1, AGAP2, AGFG1, AGFG2, AGK, AGO1, AGO2, AGPAT1, AGPAT3, AGPAT4, AGTPBP1, AHCYL1, AHCYL2, AHSA1, AIFM1, AIMP1, AIMP2, AIP, AK1, AK2, AK3, AK4, AK5, AKAP5, AKAP8, AKAP9, AKT1, AKT2, AKT3, ALDH18A1, ALDH1B1, ALDH1L2, ALDH2, ALDH4A1, ALDH5A1, ALDOA, ALG2, ALG5, ALYREF, AMER2, AMOT, AMPH, ANK2, ANK3, ANKRD17, ANKRD28, ANKS1B, ANP32A, ANXA1, ANXA2, ANXA7, AP1B1, AP1M1, AP1S1, AP2A1, AP2A2, AP2B1, AP2M1, AP2S1, AP3B2, AP3D1, AP3M1, AP3M2, AP3S1, AP3S2, APBB1, APLP1, APPL1, AQP4, ARC, ARCN1, ARF3, ARF4, ARF5, ARF6, ARFGAP1, ARFGAP2, ARFGAP3, ARFGEF1, ARFGEF2, ARFGEF3, ARFIP2, ARGLU1, ARHGAP1, ARHGAP20, ARHGAP23, ARHGAP26, ARHGAP32, ARHGAP33, ARHGAP35, ARHGAP39, ARHGAP44, ARHGDIA, ARHGEF12, ARHGEF2, ARHGEF7, ARID1A, ARL1, ARL2, ARL3, ARL5C, ARL6IP5, ARL8A, ARMC6, ARPC1A, ARPC2, ARPC3, ARPC4, ARPC5, ARPP21, ARVCF, ASAP1, ASAP2, ASL, ASPHD2, ASPNAT, ASRGL1, ASS1, ASTN1, ATAD1, ATAD3A, ATAT1, ATE1, ATG2B, ATG7, ATL1, ATL2, ATN1, ATOX1, ATP13A1, ATP1A1, ATP1A2, ATP1A3, ATP1B1, ATP1B2, ATP2A2, ATP2B1, ATP2B2, ATP2B4, ATP5F1A, ATP5F1B, ATP5F1C, ATP5F1D, ATP5MF, ATP5MK, ATP5PB, ATP5PD, ATP5PO, ATP6AP2, ATP6V0A1, ATP6V0D1, ATP6V1A, ATP6V1B2, ATP6V1C1, ATP6V1D, ATP6V1E1, ATP6V1F, ATP6V1G1, ATP6V1G2, ATP6V1H, ATP9A, ATPAF2, ATXN10, ATXN2L, AVL9, BABAM2, BAG2, BAG4, BAIAP2, BASP1, BBS4, BCAR1, BCAS3, BCAT1, BCKDHB, BCKDK, BCL9, BCL9L, BCR, BDH1, BEGAIN, BICD2, BIN1, BIRC2, BIRC6, BLTP3B, BLVRA, BMP2K, BOLA1, BOLA2, BRAF, BRINP1, BRINP2, BRSK2, BSCL2, BSN, BTF3, BTF3L4, BUB3, C12orf57, C2CD4C, CAB39, CACNB1, CACNG2, CACNG3, CACNG4, CACNG8, CACYBP, CAD, CADPS, CALB1, CALCOCO1, CAMK1D, CAMK2A, CAMK2B, CAMK2D, CAMK2G, CAMKV, CAMSAP1, CAMSAP2, CAMSAP3, CAND1, CANX, CAP1, CAPN2, CAPN5, CAPRIN1, CAPZA2, CAPZB, CARM1, CARMIL1, CARMIL2, CARMIL3, CASK, CASKIN1, CASP3, CAT, CBR1, CBR3, CBR4, CC2D1A, CCAR2, CCDC177, CCDC6, CCDC85C, CCDC88A, CCNT1, CCP110, CCT2, CCT3, CCT4, CCT5, CCT7, CCT8, CDC23, CDC37, CDC42, CDC42BPA, CDC42BPB, CDH10, CDH2, CDIPT, CDK16, CDK17, CDK18, CDK5, CDK9, CDKL5, CDS2, CELF2, CELF3, CELF4, CELF6, CEP170, CEP170B, CEP85, CFL1, CHCHD3, CHCHD6, CHERP, CHMP4B, CHORDC1, CHP1, CHTF8, CIAPIN1, CISD1, CIT, CKAP5, CKB, CLASP1, CLDN12, CLDN25, CLIP2, CLK3, CLPP, CLPTM1, CLTB, CLTC, CLU, CMAS, CMIP, CMPK1, CNDP2, CNIH2, CNKSR2, CNN3, CNOT1, CNOT10, CNOT12, CNOT2, CNOT3, CNOT7, CNOT9, CNR1, CNRIP1, CNTN1, CNTNAP1, COG1, COIL, COMMD3, COMMD4, COPA, COPB1, COPB2, COPE, COPG1, COPS4, COPS5, COPS8, COQ8A, COQ8B, CORO1A, CORO1C, CORO2A, CORO2B, COTL1, COX4I1, COX5A, COX7C, COXFA4, CPE, CPEB2, CPEB3, CPEB4, CPLX1, CPLX2, CPNE1, CPNE4, CPNE7, CPNE8, CPT1A, CPT1C, CRBN, CRIP2, CRKL, CRMP1, CRTC1, CRTC3, CRYM, CRYZ, CS, CSDE1, CSNK1A1, CSNK1D, CSNK1E, CSNK1G1, CSNK2A1, CSNK2A2, CSNK2B, CSRP1, CSRP2, CSTB, CTBP1, CTNNA1, CTNNA2, CTNNB1, CTNND1, CTNND2, CTPS1, CTSB, CTTN, CTTNBP2, CTTNBP2NL, CUL1, CUL2, CUL3, CUL4A, CUL4B, CUL5, CXADR, CYB5R3, CYC1, CYFIP1, CYFIP2, CYLD, CYP46A1, CYRIA, CYRIB, CYTH1, CYTH2, CYTH3, DAAM1, DAB2IP, DACT3, DAD1, DAP3, DARS1, DAZAP1, DBN1, DBNL, DBT, DCAF7, DCC, DCLK1, DCLK2, DCTN1, DCTN2, DCX, DDAH2, DDHD1, DDOST, DDX1, DDX17, DDX19A, DDX39B, DDX3X, DDX3Y, DDX6, DENND10, DENND5B, DENR, DERL1, DGKG, DGKZ, DHCR7, DHFR, DHRS1, DHX15, DHX29, DHX30, DHX57, DIP2A, DIP2B, DIRAS1, DIRAS2, DIS3, DLAT, DLD, DLG1, DLG2, DLG3, DLG4, DLG5, DLGAP1, DLGAP2, DLGAP3, DLGAP4, DLST, DMTN, DMXL2, DNAJA1, DNAJA2, DNAJA3, DNAJB11, DNAJB2, DNAJB5, DNAJB6, DNAJB9, DNAJC10, DNAJC11, DNAJC2, DNAJC6, DNER, DNM1, DNM1L, DNM2, DNM3, DNMT3A, DNPEP, DOCK3, DOCK4, DOK4, DOK5, DOK6, DOLPP1, DPM1, DPYSL2, DPYSL3, DPYSL4, DPYSL5, DRG2, DSCAML1, DSP, DSTN, DTNA, DUSP10, DUSP14, DUSP3, DVL1, DVL2, DVL3, DYNC1H1, DYNC1LI1, DYNLL1, DYNLL2, DYRK1A, DYRK2, DZANK1, ECHS1, ECI1, EDC4, EEF1A1, EEF1A2, EEF1AKMT2, EEF1B2, EEF1D, EEF1G, EEF2, EEFSEC, EFNB1, EFNB3, EFR3B, EHBP1, EHD1, EHD3, EI24, EIF2B4, EIF3A, EIF3B, EIF3C, EIF3D, EIF3E, EIF3F, EIF3G, EIF3I, EIF3L, EIF4A1, EIF4A2, EIF4A3, EIF4B, EIF4E, EIF4E2, EIF4ENIF1, EIF4G1, EIF4G3, EIF4H, EIF5A, ELAVL1, ELAVL4, ELFN1, ELFN2, ELMO1, ELMO2, ELOB, ELOC, ELOVL5, ELP1, ELP4, ELP5, ELP6, EMC8, EML4, ENAH, ENO2, ENTPD5, EPM2AIP1, EPN3, EPRS1, EPS15L1, EPS8, ERBB4, ERBIN, ERC1, ERC2, ERGIC1, ERLIN1, ERLIN2, ERO1A, ERP29, ERP44, ESD, ESRP2, ESYT2, ETF1, ETFA, ETFB, EVI5, EVL, EXOC1, EXOC2, EXOC3, EXOC4, EXOC5, FAAH, FABP7, FADS1, FADS2, FAF2, FAM110B, FAM120A, FAM120C, FAM131B, FAM162A, FAM168A, FAM169A, FAM171A2, FAM171B, FAM222B, FAM3A, FAM81A, FAR1, FARP1, FARSA, FARSB, FASN, FASTKD1, FASTKD4, FBL, FBLL1, FBRS, FBXL16, FBXL17, FBXO2, FBXO3, FBXO41, FBXW11, FDPS, FER, FERMT2, FGD1, FGR, FHL1, FIG4, FKBP15, FLAD1, FLII, FLNB, FLOT1, FLOT2, FMNL2, FN3K, FN3KRP, FOXG1, FOXP1, FRMD4A, FRMPD4, FRS2, FRS3, FRY, FSCN1, FUS, FXR1, FYTTD1, G3BP1, G3BP2, GAA, GABBR1, GABBR2, GABRA1, GABRA2, GABRA3, GABRA5, GABRB1, GABRB2, GABRB3, GABRG1, GABRG2, GAD1, GALC, GALK1, GAP43, GAPDH, GAPVD1, GAREM1, GARNL3, GART, GATAD2B, GATD1, GCAT, GCLC, GCLM, GCN1, GDA, GDAP1L1, GDPD1, GFAP, GFPT1, GGT7, GID8, GIGYF2, GIT1, GLO1, GLRX, GLRX3, GLRX5, GLS, GLUD1, GLUL, GMDS, GMFB, GMPPA, GMPS, GNA11, GNA13, GNAI2, GNAO1, GNAQ, GNAS, GNAZ, GNB1, GNB5, GNG2, GNG4, GNL1, GOLGA3, GPD1L, GPD2, GPHN, GPM6A, GPM6B, GPR158, GPR162, GPRASP1, GPRIN1, GPRIN3, GPS1, GPSM1, GRB2, GRIA1, GRIA2, GRIA3, GRIA4, GRID1, GRIK2, GRIK3, GRIK5, GRIN1, GRIN2A, GRIN2B, GRIN2D, GRIP1, GRK2, GRM1, GRM2, GRM5, GRM7, GRPEL1, GSE1, GSK3A, GSK3B, GSPT2, GSTM1, GSTM5, GSTP1, GSTZ1, GTPBP1, GUCY1A1, GUCY1B1, H1-0, H1-1, H1-3, H1-4, H1-5, H2AZ1, H2BC21, HACD3, HADHA, HADHB, HAGH, HAGHL, HAP1, HAS1, HAX1, HBS1L, HCFC1, HCN1, HDAC2, HDAC3, HDAC4, HDAC6, HDAC9, HDLBP, HECW1, HECW2, HELZ, HGS, HINT1, HIP1, HIP1R, HIPK2, HIVEP2, HK1, HK2, HLCS, HMGCS1, HNRNPA0, HNRNPA1, HNRNPA2B1, HNRNPC, HNRNPD, HNRNPF, HNRNPH1, HNRNPH2, HNRNPK, HNRNPL, HNRNPLL, HNRNPM, HNRNPU, HOMER1, HOMER2, HOMER3, HP1BP3, HPCA, HPCAL1, HPCAL4, HPRT1, HSBP1, HSD17B12, HSD17B7, HSDL1, HSP90AA1, HSP90AB1, HSP90B1, HSPA12A, HSPA1B, HSPA1L, HSPA2, HSPA5, HSPA8, HSPA9, HSPD1, HSPH1, HUWE1, HYCC1, HYCC2, HYOU1, IAH1, IARS1, IARS2, IDH1, IDH2, IDH3A, IDH3G, IGF2BP2, IGSF8, IGSF9B, ILDR2, ILF2, ILF3, IMMT, IMPACT, INA, INPP4A, INPP4B, IPO7, IQSEC1, IQSEC2, IQSEC3, IRS2, ISCA2, ISOC1, IST1, ISYNA1, ITM2B, ITM2C, ITPA, ITPK1, ITPKA, ITSN1, JPH3, JUP, KALRN, KARS1, KCMF1, KCNA1, KCNA2, KCNA3, KCNA4, KCNA6, KCNAB1, KCNAB2, KCNB1, KCNB2, KCND1, KCND2, KCND3, KCNF1, KCNJ3, KCNJ4, KCNJ6, KCNQ2, KCNQ3, KCNQ5, KCNS2, KCTD16, KCTD4, KDELR1, KHDRBS1, KHSRP, KIAA1217, KIF21A, KIF2A, KIF3A, KIF3B, KIF5A, KIF5C, KIFAP3, KLHL22, KNDC1, KPNA6, KPNB1, KRT76, KRTCAP2, LAMTOR5, LANCL1, LANCL2, LARP1, LARP4B, LARS1, LARS2, LASP1, LATS1, LCLAT1, LDHA, LDHB, LETMD1, LGI1, LIMCH1, LIN7A, LMBRD2, LMNA, LMNB1, LMTK2, LMTK3, LNPEP, LONP1, LONP2, LPL, LRCH2, LRFN2, LRP1, LRPAP1, LRPPRC, LRRC20, LRRC40, LRRC47, LRRC4B, LRRC4C, LRRC8A, LRRTM1, LRRTM4, LRSAM1, LSM11, LSM12, LTF, LUC7L2, LUC7L3, LURAP1, LUZP1, LYPLA2, LZTFL1, LZTS1, LZTS3, MACROH2A1, MACROH2A2, MADD, MAEA, MAGED1, MAGI1, MAGI2, MAGI3, MAN2C1, MAOA, MAP1A, MAP1B, MAP1LC3A, MAP1S, MAP2, MAP2K1, MAP2K2, MAP2K4, MAP2K6, MAP2K7, MAP3K10, MAP3K7, MAP4, MAP4K3, MAP4K5, MAP6, MAP7D2, MAPK1, MAPK3, MAPK8IP3, MAPRE1, MAPRE2, MAPRE3, MAPT, MARCKS, MARCKSL1, MARK1, MARK2, MARK3, MARK4, MAST1, MAT2A, MAT2B, MATR3, MBLAC2, MBOAT7, MCAT, MCCC1, MCCC2, MCM3AP, MCRIP1, MCTS1, MCU, MDH1, MDH2, MECP2, MEST, MFN2, MGST3, MIB1, MIB2, MICAL3, MIF, MINK1, MKLN1, MLF2, MLIP, MOB4, MON2, MORN4, MPC1, MPC2, MPP2, MRPL14, MRPL16, MRPL37, MRPS12, MRPS22, MRPS23, MRPS27, MRPS34, MSMO1, MT-ATP6, MT-ATP8, MT-CO2, MT-CO3, MT-ND1, MTCH1, MTCH2, MTCL1, MTDH, MTFP1, MTHFD1, MTHFD1L, MTMR1, MTMR12, MTMR2, MTMR9, MTOR, MTPAP, MTPN, MTSS2, MTUS2, MVK, MYADM, MYH10, MYH9, MYL12B, MYL6, MYL6B, MYO16, MYO18A, MYO1C, MYO5A, NAA10, NAA30, NACA, NACAD, NAMPT, NAP1L1, NAP1L4, NAPB, NAPG, NARS1, NARS2, NAT14, NAV1, NAV3, NBEA, NCALD, NCCRP1, NCDN, NCK2, NCKAP1, NCLN, NCOA1, NCOA2, NCOR2, NDEL1, NDRG1, NDRG2, NDRG3, NDRG4, NDUFA10, NDUFA12, NDUFA13, NDUFA2, NDUFA5, NDUFA6, NDUFA7, NDUFA8, NDUFA9, NDUFB4, NDUFS1, NDUFS2, NDUFS3, NDUFS6, NDUFS7, NDUFS8, NDUFV1, NDUFV2, NEBL, NECAB2, NECAP1, NECTIN1, NECTIN3, NEDD4, NEDD8, NEDD9, NEFL, NEFM, NES, NETO1, NETO2, NF1, NFIB, NFS1, NGEF, NIPSNAP1, NISCH, NKD2, NKRF, NLGN1, NLGN2, NLGN3, NME1, NOCT, NOL6, NONO, NOP58, NOS1, NOS1AP, NPEPPS, NPM1, NPTN, NRBP2, NRP2, NSDHL, NSF, NSFL1C, NSG2, NSMF, NT5DC3, NTRK2, NTRK3, NUCLEOLIN, NUDC, NUDT4, NUDT5, NUFIP2, NUMBL, NUP155, NUP214, NUP54, NUP62, NUP88, NUP93, NUP98, NYAP1, NYAP2, OAT, OGA, OGDH, OGT, OLA1, OPA1, OPA3, OPLAH, OSBP, OSBPL10, OSBPL1A, OSBPL8, OTUB1, OTUD4, OTUD6B, OXA1L, OXCT1, OXR1, P4HA1, PABPC1, PACS1, PAFAH1B3, PAICS, PAK3, PAK5, PAK6, PALM, PALM2AKAP2, PALMD, PAN3, PANX1, PARK7, PATL1, PCBP1, PCBP2, PCCA, PCCB, PCDH15, PCDH19, PCDH8, PCDHA2, PCGF3, PCGF5, PCK2, PCLO, PCMT1, PDAP1, PDCD6, PDCD6IP, PDE1A, PDE4A, PDE4D, PDE4DIP, PDHA1, PDHB, PDHX, PDIA3, PDK1, PDK3, PDPK1, PDXK, PDZD11, PDZD4, PDZRN3, PEBP1, PEF1, PELI1, PEX5, PFAS, PFDN2, PFDN6, PFKL, PFKM, PFKP, PFN2, PGAM1, PGAM5, PGAP1, PGD, PGLS, PGM2L1, PGM3, PGRMC1, PHACTR1, PHB1, PHB2, PHF5A, PHGDH, PHLDB1, PHPT1, PHYHIP, PHYHIPL, PI4K2A, PI4KA, PICALM, PIGK, PIGQ, PIGT, PIK3CA, PIK3CB, PIK3R1, PIK3R2, PIK3R4, PIP4K2B, PIP5K1C, PITPNC1, PITPNM1, PITPNM2, PITRM1, PJA1, PJA2, PKM, PKP4, PLAA, PLCB1, PLCL2, PLEC, PLEKHA6, PLPPR4, PLXNA4, PLXNB3, PLXNC1, PMPCB, PMVK, PORCN, PPA1, PPA2, PPFIA2, PPIB, PPIH, PPM1A, PPM1E, PPM1F, PPME1, PPP1CA, PPP1CB, PPP1CC, PPP1R13B, PPP1R1A, PPP1R1B, PPP1R2, PPP1R9B, PPP2CB, PPP2R1A, PPP2R2A, PPP2R2C, PPP2R5C, PPP3CA, PPP3CB, PPP3R1, PPP6C, PPP6R1, PRAF2, PRDX1, PRDX2, PRDX3, PRDX5, PRICKLE1, PRICKLE2, PRKACA, PRKACB, PRKAG1, PRKAG2, PRKAR1A, PRKAR1B, PRKAR2B, PRKCB, PRKCE, PRKCI, PRKRA, PRMT1, PRMT5, PRMT8, PRPF4, PRPS1, PRPS2, PRPSAP2, PRR16, PRR7, PRRC2A, PRRC2B, PRRC2C, PRRT1, PRUNE1, PRXL2A, PSD, PSD3, PSIP1, PSMC1, PSMC2, PSMC3, PSMC4, PSMC5, PSMC6, PSMD1, PSMD11, PSMD12, PSMD13, PSMD14, PSMD2, PSMD3, PSMD4, PSMD6, PSMD9, PSPC1, PTBP2, PTBP3, PTGES3, PTGR3, PTK2, PTK2B, PTPN11, PTPN23, PTPRA, PTPRK, PTPRS, PTRHD1, PUF60, PUM1, PUM2, PURA, PURB, PURG, PYCR1, PYCR2, PYGB, PYGM, PYGO1, R3HDM2, RAB10, RAB11B, RAB11FIP2, RAB11FIP5, RAB14, RAB18, RAB1B, RAB21, RAB2A, RAB2B, RAB33B, RAB39B, RAB3A, RAB3B, RAB3C, RAB3GAP1, RAB5A, RAB5B, RAB5C, RAB6A, RAB6B, RAB9A, RACK1, RAE1, RALA, RALBP1, RALGAPA1, RALY, RAN, RANBP1, RANBP2, RANGAP1, RAP1A, RAP1GAP, RAP2A, RAP2B, RAPGEF2, RAPGEF4, RARS1, RARS2, RASA3, RASAL1, RASGRF1, RASGRP2, RASSF8, RBBP9, RBFOX1, RBFOX2, RBFOX3, RBM14, RBM17, RBM25, RBM39, RBMX, RBSN, RC3H1, RC3H2, RCBTB1, RCC2, RDH11, REEP1, REPS1, REPS2, RER1, RERE, RFX3, RGMA, RGS17, RGS20, RGS7, RHBDD2, RHEB, RHOF, RHOT1, RHOT2, RIMBP2, RIMS4, RING1, RIPOR1, RIT1, RNF2, RNF214, RNMT, RNPS1, RO60, ROGDI, RPH3A, RPL11, RPL13, RPL13A, RPL14, RPL15, RPL18, RPL18A, RPL19, RPL22, RPL23, RPL24, RPL26, RPL28, RPL29, RPL3, RPL30, RPL31, RPL32, RPL34, RPL35A, RPL37A, RPL38, RPL4, RPL5, RPL6, RPL7, RPL8, RPL9, RPLP0, RPLP1, RPLP2, RPN1, RPN2, RPS10, RPS11, RPS13, RPS14, RPS15, RPS15A, RPS16, RPS17, RPS18, RPS20, RPS21, RPS23, RPS24, RPS25, RPS27A, RPS27L, RPS28, RPS3, RPS4X, RPS6, RPS6KA2, RPS6KA3, RPS6KB1, RPS6KC1, RPS7, RPS8, RPS9, RPSA, RRAGA, RRAGB, RRAS2, RRBP1, RSL1D1, RTCA, RTCB, RTN1, RTN3, RTN4, RUFY3, RUNDC3A, RUVBL1, RUVBL2, RYR2, SAFB2, SAMM50, SARM1, SATB2, SBF1, SCAMP1, SCAMP3, SCAMP5, SCFD1, SCN1A, SCN9A, SCRIB, SCYL1, SCYL2, SDF2, SDHA, SDHB, SDHC, SDK1, SDK2, SDR39U1, SEC13, SEC22B, SEC23A, SEC24A, SEC31A, SEC61A1, SEC61A2, SEC61B, SELENBP1, SELENOT, SERBP1, SERPINE2, SERPINH1, SESTD1, SET, SFPQ, SFXN1, SFXN3, SFXN5, SGIP1, SH2D3C, SH2D5, SH3BGRL, SH3BGRL2, SH3GL1, SH3GL2, SH3GLB1, SH3KBP1, SH3PXD2B, SH3RF3, SHANK1, SHANK2, SHANK3, SHC3, SHISA6, SHISA7, SHISA9, SHOC2, SIPA1L1, SIPA1L2, SIPA1L3, SIRT4, SKP1, SLC12A5, SLC16A1, SLC16A2, SLC16A3, SLC16A7, SLC17A7, SLC1A2, SLC1A3, SLC1A4, SLC25A1, SLC25A10, SLC25A11, SLC25A12, SLC25A17, SLC25A20, SLC25A22, SLC25A23, SLC25A25, SLC25A29, SLC25A3, SLC25A32, SLC25A4, SLC25A40, SLC25A44, SLC25A46, SLC25A5, SLC25A51, SLC27A1, SLC27A4, SLC2A1, SLC2A3, SLC35B1, SLC35F1, SLC39A3, SLC3A2, SLC4A10, SLC4A4, SLC4A8, SLC6A1, SLC6A11, SLC6A6, SLC7A5, SLC7A6, SLCO1C1, SLCO3A1, SLITRK3, SLITRK4, SLITRK5, SMAP1, SMAP2, SMC3, SMG7, SMIM7, SMPD3, SMURF1, SNAP25, SNAP29, SNAP47, SNAPIN, SNCA, SNCB, SNRK, SNRNP70, SNRPA1, SNRPN, SNTA1, SNX2, SNX27, SNX30, SON, SORBS2, SORT1, SPAG9, SPATA13, SPHKAP, SPTAN1, SPTBN1, SQSTM1, SRC, SRGAP2, SRP68, SRR, SRRM2, SRSF2, SRSF7, SSH2, SSR3, SSR4, STAM, STAT3, STAU1, STAU2, STMN2, STOML2, STOX2, STRAP, STRIP1, STRN, STRN3, STRN4, STT3A, STT3B, STUB1, STX1A, STX1B, STXBP1, STXBP5, STXBP5L, SUCLA2, SUCLG1, SUGP2, SUGT1, SULT4A1, SUMO1, SURF4, SV2A, SV2B, SYN1, SYN2, SYN3, SYNCRIP, SYNE1, SYNGAP1, SYNGR1, SYNGR3, SYNPO, SYNRG, SYP, SYT1, SYT11, SYT5, TAB1, TAB2, TAB3, TAGLN3, TAMALIN, TANC1, TANC2, TAOK2, TAOK3, TAPT1, TARDBP, TBC1D10B, TBCD, TBCE, TBK1, TBL1X, TBL1XR1, TCEAL5, TCF12, TCP1, TECR, TENM1, TENM4, THNSL1, THOP1, TIMM50, TIPRL, TJP1, TJP2, TKTL1, TM7SF2, TM9SF3, TMCC2, TMEM121B, TMEM126A, TMEM126B, TMEM165, TMEM200A, TMEM256, TMEM33, TMEM35A, TMEM38A, TMEM97, TMOD2, TMX1, TNIK, TNPO2, TNRC6B, TNRC6C, TNS3, TOLLIP, TOM1L2, TOMM22, TOMM40, TOMM70, TPD52L2, TPI1, TPM3, TPP2, TPPP, TRA2B, TRAF3, TRAP1, TRAPPC2, TRAPPC2L, TRAPPC3, TRAPPC4, TRAPPC5, TRAPPC9, TRIM3, TRIM9, TRIO, TRIOBP, TRNT1, TSC1, TSG101, TSKU, TSLIG3A, TSPAN9, TTBK1, TTC7B, TTL, TUBA1A, TUBA1B, TUBA4A, TUBAL3, TUBB, TUBB1, TUBB2A, TUBB2B, TUBB3, TUBB4A, TUBB4B, TUBB6, TUBG1, TUBGCP3, TUFM, TULP4, TUT4, TWF1, TWF2, TXN, TXNDC12, TXNDC5, TXNL1, U2AF2, U2SURP, UBA1, UBA6, UBAP2, UBAP2L, UBASH3B, UBE2A, UBE2D1, UBE2D3, UBE2I, UBE2L3, UBE2M, UBE2N, UBE2O, UBE2V1, UBE3C, UBR1, UBR3, UBR4, UCHL1, UFM1, UFSP1, UGGT1, UNC13A, UPF1, UQCC1, UQCR10, UQCRC1, UQCRC2, UQCRFS1, UQCRQ, USO1, USP12, USP15, USP19, USP24, USP4, USP47, USP5, VAC14, VAMP2, VANGL1, VANGL2, VAPA, VARS1, VBP1, VCP, VCPIP1, VDAC1, VDAC2, VDAC3, VIM, VIPAS39, VKORC1L1, VMP1, VPS13C, VPS18, VPS25, VPS26A, VPS26B, VPS26C, VPS28, VPS33B, VPS35, VPS36, VPS45, VPS4A, VPS50, VPS51, VPS52, VPS53, VSNL1, VWA8, WARS1, WASF1, WASF3, WBP2, WDFY3, WDR18, WDR26, WDR37, WDR45, WDR47, WDR48, WDR5, WDR6, WDR7, WDR91, WFS1, WNK2, WNK3, WWC1, WWP1, XIAP, XKR4, XPO1, XPOT, YARS1, YARS2, YES1, YIF1B, YKT6, YLPM1, YTHDF1, YTHDF2, YTHDF3, YWHAB, YWHAE, YWHAG, YWHAH, YWHAQ, YWHAZ, ZC2HC1A, ZDBF2, ZDHHC5, ZDHHC8, ZFR, ZMIZ1, ZSWIM8, ZWINT, ZYG11B, ZYX

Column: 41380_2022_1937_MOESM1_ESM.xlsx-AnkyrinG-190_SAINT_Analysis-PreyGene
Caption: levels. The patient mutations showed a general decrease in the number of hits, with 2**6**  Supplementary Tables
Genes (1831): AACS, AAK1, AARS1, ABAT, ABCB7, ABCD3, ABCF1, ABCF2, ABHD12, ABHD16A, ABI1, ABI2, ABLIM1, ABLIM2, ABLIM3, ABR, ABRAXAS2, ACAA2, ACACA, ACACB, ACAD8, ACAD9, ACADL, ACADSB, ACADVL, ACAT1, ACAT2, ACLY, ACO2, ACOT13, ACOT7, ACOT8, ACOT9, ACP1, ACSL1, ACSL3, ACSL4, ACSL6, ACSS2, ACTC1, ACTL6B, ACTN1, ACTN4, ACTR1A, ACTR1B, ACTR2, ACTR3, ACTR3B, ACYP2, ADAP2, ADAR, ADCK1, ADD1, ADD2, ADD3, ADGRB3, ADGRL1, ADNP, ADO, ADPRH, ADRM1, ADSL, AFAP1, AFDN, AFG3L2, AFTPH, AGAP1, AGAP2, AGFG1, AGFG2, AGK, AGO1, AGO2, AGO3, AGPAT1, AGPAT3, AGPAT4, AHCYL1, AHCYL2, AHSA1, AIMP1, AIMP2, AIP, AK1, AK3, AK4, AKAP5, AKAP7, AKAP8, AKT3, ALDH18A1, ALDH1B1, ALDH1L1, ALDH1L2, ALDH2, ALDH4A1, ALDH5A1, ALDH6A1, ALDH9A1, ALDOA, ALDOC, ALG10B, ALG2, ALKBH7, AMER2, AMPD2, AMPH, ANK2, ANK3, ANKRD17, ANKS1B, ANXA2, ANXA7, AP1M1, AP2A1, AP2A2, AP2B1, AP2M1, AP2S1, AP3B2, AP3D1, AP3M1, AP3M2, AP3S1, AP3S2, AP4M1, APBA1, APBB1, APPL1, ARAF, ARCN1, ARF3, ARF4, ARF5, ARF6, ARFGAP1, ARFGEF3, ARFIP2, ARG1, ARHGAP1, ARHGAP20, ARHGAP23, ARHGAP26, ARHGAP32, ARHGAP33, ARHGAP39, ARHGAP44, ARHGEF12, ARHGEF2, ARHGEF7, ARID1A, ARL1, ARL2, ARL3, ARL6, ARL6IP5, ARL8A, ARL8B, ARMC6, ARPC1A, ARPC2, ARPC3, ARPC4, ARPC5, ARPC5L, ARPP21, ARRB1, ARVCF, ASAP1, ASL, ASPSCR1, ASRGL1, ASS1, ATAD1, ATAD3A, ATAT1, ATE1, ATG2B, ATG7, ATL1, ATL2, ATN1, ATOX1, ATP1A1, ATP1A2, ATP1A3, ATP1B1, ATP1B2, ATP2A2, ATP2B1, ATP2B2, ATP2B4, ATP5F1A, ATP5F1B, ATP5F1C, ATP5F1D, ATP5F1E, ATP5MF, ATP5PB, ATP5PD, ATP5PO, ATP6AP2, ATP6V0A1, ATP6V0D1, ATP6V1A, ATP6V1B2, ATP6V1C1, ATP6V1D, ATP6V1E1, ATP6V1F, ATP6V1H, ATPAF2, ATRX, ATXN1, ATXN10, ATXN2L, AVL9, BABAM2, BAG3, BAG4, BAIAP2, BASP1, BCAS3, BCAT1, BCKDHB, BCKDK, BCL9, BCL9L, BCLAF1, BCR, BDH1, BIN1, BIRC2, BIRC6, BLTP3B, BLVRA, BMP2, BMP2K, BNIP3, BOLA1, BOLA2, BOLA3, BRAF, BRK1, BROX, BRSK1, BSN, BUB3, C2CD2L, C2CD4C, C2CD5, CACNB4, CACYBP, CAD, CALB1, CAMK1D, CAMK2A, CAMK2B, CAMK2D, CAMK2G, CAMKV, CAMSAP1, CAMSAP2, CAMSAP3, CAND1, CAPN2, CAPN5, CAPRIN1, CAPZA2, CAPZB, CARM1, CARMIL1, CARMIL2, CARMIL3, CASK, CASP3, CAT, CBR1, CBR3, CBR4, CCAR2, CCDC88A, CCDC92, CCS, CCT2, CCT3, CCT4, CCT5, CCT7, CCT8, CDC23, CDC42BPA, CDC42BPB, CDC50A, CDH4, CDIPT, CDK16, CDK17, CDK18, CDK20, CDK5, CDKL5, CDKN1B, CDS2, CELF2, CELF4, CEP170, CEP170B, CEP85, CEPT1, CERS1, CETN2, CFL1, CHCHD3, CHCHD6, CHERP, CHMP1A, CHMP4B, CHORDC1, CHTF8, CISD1, CKAP5, CKB, CLASP1, CLCN6, CLIP2, CLN8, CLOCK, CLPP, CLPTM1, CLTB, CLTC, CLU, CMAS, CMPK1, CNDP2, CNKSR2, CNN3, CNOT1, CNOT12, CNOT2, CNOT3, CNOT4, CNOT7, CNOT9, CNR1, CNRIP1, CNTN1, CNTNAP1, COIL, COMMD2, COPA, COPB1, COPB2, COPG1, COPG2, COPS4, COQ3, COQ5, COQ8B, CORO1A, CORO1C, CORO2A, CORO2B, COTL1, COX4I1, COX7C, COXFA4, CPEB2, CPEB3, CPEB4, CPLX1, CPLX2, CPNE1, CPNE4, CPNE6, CPNE7, CPT1A, CPT1C, CRKL, CRMP1, CRTC1, CRYAB, CRYM, CRYZL1, CS, CSDE1, CSE1L, CSNK1A1, CSNK1D, CSNK1E, CSNK2A1, CSNK2A2, CSNK2B, CSRP2, CSTB, CTC1, CTNNA2, CTNNB1, CTNND1, CTNND2, CTPS1, CTSB, CTTN, CTTNBP2, CTTNBP2NL, CUL3, CUL4B, CUL5, CUTC, CXADR, CYB5B, CYB5R3, CYC1, CYFIP1, CYFIP2, CYLD, CYP46A1, CYRIA, CYRIB, CYTH2, CYTH3, DAAM1, DAB2IP, DAD1, DAP3, DARS1, DAZAP1, DBN1, DBNL, DBT, DCAF7, DCAKD, DCLK1, DCLK2, DCTN1, DCTN2, DCTN5, DCX, DCXR, DDAH2, DDOST, DDX1, DDX17, DDX19A, DDX39B, DDX3X, DDX6, DECR1, DEGS1, DENND10, DENND1A, DENR, DERL1, DGKG, DGKZ, DHCR7, DHRS1, DHRS13, DHX15, DHX29, DHX30, DIP2B, DIRAS1, DIRAS2, DLAT, DLD, DLG1, DLG2, DLG3, DLG4, DLGAP1, DLGAP2, DLGAP3, DLGAP4, DLST, DMTN, DMXL1, DMXL2, DNAJA1, DNAJA2, DNAJA3, DNAJB11, DNAJB2, DNAJB5, DNAJB6, DNAJB9, DNAJC11, DNAJC2, DNAJC5, DNAJC6, DNER, DNM1, DNM1L, DNM2, DNM3, DNMT3A, DNPEP, DOK4, DPM1, DPYSL2, DPYSL3, DPYSL4, DPYSL5, DRG2, DSP, DSTN, DTNA, DUSP14, DUSP3, DVL1, DVL2, DVL3, DYNC1H1, DYNC1LI1, DYNC1LI2, DYNC2H1, DYNLL1, DYRK1A, DYRK2, DZANK1, DZIP3, EARS2, ECHDC1, ECHS1, ECI2, ECSIT, EEF1A1, EEF1A2, EEF1B2, EEF1D, EEF1G, EEF2, EFNB1, EFNB2, EFNB3, EFR3B, EHBP1, EHD1, EI24, EIF2B4, EIF2S1, EIF3A, EIF3B, EIF3C, EIF3D, EIF3E, EIF3F, EIF3G, EIF3L, EIF3M, EIF4A1, EIF4A2, EIF4A3, EIF4B, EIF4E, EIF4E2, EIF4G1, EIF4G3, EIF5A, EIF6, ELAVL1, ELAVL2, ELAVL3, ELAVL4, ELFN1, ELFN2, ELMO1, ELMO2, ELOC, ELOVL4, ELOVL5, ELP4, EMC1, EMC3, EMC4, EMC8, EML2, ENAH, ENO2, EPB41, EPM2AIP1, EPRS1, EPS15L1, ERBB4, ERC1, ERC2, ERGIC1, ERGIC2, ERLIN1, ERLIN2, ERO1A, ESRP2, ESYT2, ETF1, ETFA, ETFB, EVL, EWSR1, EXOC1, EXOC2, EXOC4, EXOC5, EZR, FAAH, FABP7, FADS1, FADS2, FAF2, FAM110B, FAM114A2, FAM120A, FAM120C, FAM131B, FAM168A, FAM168B, FAM169A, FAM171A2, FAM171B, FAR1, FARP1, FARSA, FARSB, FASN, FASTKD2, FBL, FBRS, FBXL16, FBXL4, FBXO41, FDPS, FDXR, FECH, FERMT2, FGF12, FGR, FHL1, FHL3, FKBP4, FLAD1, FLII, FLNB, FLOT1, FN3K, FN3KRP, FOXG1, FOXP1, FOXRED1, FPGT, FRMD4A, FSCN1, FUS, FXR1, FYTTD1, G3BP2, GAA, GABRA1, GABRB2, GABRB3, GABRG2, GAD1, GAD2, GALK1, GAP43, GAPDH, GAPVD1, GARNL3, GART, GATD1, GATM, GCAT, GCLM, GCN1, GDA, GDAP1L1, GDPD1, GFAP, GFPT1, GGCT, GIGYF2, GIT1, GLDC, GLO1, GLOD4, GLRX, GLRX5, GLS, GLUD1, GLUL, GLYR1, GMDS, GMFB, GMPPA, GMPPB, GMPS, GNA11, GNA13, GNAI2, GNAO1, GNAS, GNAZ, GNB1, GNG2, GNG3, GNL1, GOPC, GPAA1, GPATCH8, GPD1L, GPD2, GPHN, GPM6A, GPR158, GPRASP1, GPRIN1, GPSM1, GPX4, GRB2, GRIN1, GRIN2A, GRK2, GRM5, GSE1, GSK3A, GSK3B, GSPT1, GSTM1, GSTM5, GSTP1, GTF3C5, GUCY1A1, GYS1, H1-0, H1-3, H1-4, H1-5, H2AZ1, H2BC1, H2BC21, HACD3, HADHA, HADHB, HAX1, HBS1L, HCCS, HCN1, HDAC1, HDAC2, HDAC3, HDAC4, HDAC6, HDAC9, HDGF, HDLBP, HECW1, HELZ, HINT1, HIP1, HIP1R, HIVEP2, HK1, HK2, HKDC1, HLCS, HMGCL, HMGCS1, HMOX2, HNRNPA0, HNRNPA1, HNRNPA2B1, HNRNPAB, HNRNPC, HNRNPD, HNRNPDL, HNRNPF, HNRNPH1, HNRNPH2, HNRNPK, HNRNPL, HNRNPLL, HNRNPM, HNRNPU, HNRNPUL2, HOMER1, HPCAL1, HPCAL4, HPRT1, HSCB, HSD17B12, HSD17B4, HSD17B7, HSDL1, HSP90AA1, HSP90AB1, HSP90B1, HSPA12A, HSPA1B, HSPA1L, HSPA2, HSPA5, HSPA8, HSPA9, HSPD1, HSPH1, HUWE1, HYCC1, HYOU1, IAH1, IARS1, IBA57, IDH1, IDH2, IDH3A, IDH3G, IGF2BP2, ILDR2, ILF2, ILF3, IMMT, IMPACT, INA, INPP4A, IQSEC1, IQSEC3, IRS2, ISCA2, ISOC1, ISYNA1, ITM2B, ITM2C, ITPA, ITPK1, ITSN1, JAKMIP3, JMJD1C, JUP, KALRN, KATNB1, KCNB1, KCNB2, KCNG3, KCNQ2, KCTD16, KDM1A, KDM5B, KHDRBS1, KHSRP, KIAA1217, KIF1C, KIF21A, KIF26B, KIF2A, KIF3A, KIF3B, KIF5B, KIF5C, KIFAP3, KLHL22, KMT2D, KNDC1, KPNA1, KPNB1, KRTCAP2, LANCL1, LANCL2, LANCL3, LARP1, LARP4B, LARS1, LASP1, LCLAT1, LDHA, LDHB, LETMD1, LGALS1, LGI1, LIMCH1, LMF2, LMNA, LMNB1, LMTK3, LNPEP, LONP1, LRPPRC, LRRC20, LRRC40, LRSAM1, LSM12, LSM14A, LUC7L2, LUC7L3, LXN, LYPLA2, LZTS3, MAGED1, MAGI3, MAN2C1, MAOA, MAP1A, MAP1B, MAP1LC3B, MAP1S, MAP2, MAP2K1, MAP2K2, MAP2K4, MAP2K6, MAP2K7, MAP3K10, MAP3K7, MAP4, MAP4K3, MAP4K5, MAP6, MAP7D1, MAP7D2, MAPK1, MAPK8IP3, MAPK9, MAPRE1, MAPRE2, MAPRE3, MAPT, MARCKS, MARCKSL1, MARK1, MARK2, MARK3, MAST1, MAT2A, MAT2B, MATR3, MBLAC2, MBOAT7, MCCC1, MCCC2, MCM3AP, MCRIP1, MCTS1, MCU, MDH1, MDH2, MECP2, MECR, MED7, MEST, METAP1, MFN2, MGST3, MIA2, MIB2, MICAL3, MICU1, MICU2, MINK1, MIPEP, MLC1, MLEC, MLF2, MLIP, MLYCD, MOB4, MPC1, MPC2, MPP2, MPV17, MRI1, MRM3, MRPL10, MRPL16, MRPL28, MRPL30, MRPL37, MRPS12, MRPS21, MRPS23, MRPS27, MRPS30, MRPS34, MRPS5, MSMO1, MT-ATP6, MT-ATP8, MT-CO2, MT-CO3, MT-ND1, MTCH2, MTCL3, MTDH, MTFR1L, MTHFD1, MTHFD1L, MTMR2, MTPN, MTX2, MVB12B, MVK, MYBBP1A, MYH10, MYL12B, MYL6B, MYO16, MYO1C, MYO5A, NAA10, NAA30, NAA35, NACA, NACAD, NAE1, NAMPT, NAP1L1, NAP1L4, NAPA, NAPB, NAPG, NARS1, NARS2, NAT14, NAT9, NAV1, NAXD, NBEA, NCALD, NCCRP1, NCDN, NCKAP1, NCLN, NCOA1, NCOA2, NCOR2, NDEL1, NDRG1, NDRG2, NDRG3, NDRG4, NDUFA10, NDUFA12, NDUFA13, NDUFA2, NDUFA5, NDUFA6, NDUFA7, NDUFA9, NDUFB4, NDUFC2, NDUFS1, NDUFS2, NDUFS3, NDUFS7, NDUFS8, NDUFV1, NDUFV2, NDUFV3, NEDD4, NEFL, NEFM, NES, NF1, NFIX, NFS1, NFU1, NGEF, NHERF2, NIP7, NIPSNAP1, NISCH, NLRC5, NME1, NOCT, NOL6, NOL8, NONO, NOS1, NOS1AP, NPEPPS, NPTN, NRBP2, NRCAM, NRDC, NSDHL, NSF, NSFL1C, NT5DC3, NUCLEOLIN, NUDCD3, NUDT3, NUDT4, NUDT5, NUFIP2, NUMBL, NUP155, NUP214, NUP54, NUP58, NUP62, NUP88, NUP93, NUP98, NYAP1, NYAP2, OGA, OGDH, OGT, OLA1, OPA1, OSBPL1A, OSBPL8, OSGEP, OTUB1, OTUD4, OTUD7A, OXA1L, OXCT1, OXR1, P3H2, P4HB, PABPC1, PACS1, PAFAH1B2, PAICS, PAK5, PALM, PALM2AKAP2, PALMD, PAN3, PARK7, PARL, PATL1, PCBP1, PCBP2, PCBP3, PCCA, PCCB, PCDH12, PCDH8, PCGF3, PCGF5, PCID2, PCK2, PCLO, PCMT1, PCNP, PDCD6IP, PDE1A, PDE1B, PDE4DIP, PDE6D, PDHA1, PDHB, PDHX, PDIA3, PDK1, PDK3, PDP1, PDPK1, PDXK, PDZD11, PEBP1, PEF1, PELI1, PELO, PEX5, PFAS, PFDN2, PFDN5, PFKL, PFKM, PFKP, PFN2, PGAM1, PGAM5, PGAP1, PGD, PGM2L1, PGM3, PGP, PGRMC1, PHB1, PHB2, PHF5A, PHGDH, PHPT1, PHYHIPL, PI4KA, PICALM, PIGK, PIGS, PIGT, PIK3C3, PIK3R1, PIP4K2B, PIP5K1C, PITPNC1, PITRM1, PJA1, PJA2, PKIG, PKM, PKP4, PLAA, PLCL2, PLEC, PLEKHA6, PLPPR4, PLXNA4, PLXNB3, PLXNC1, PMM1, PMVK, POLR2A, PORCN, PPA1, PPA2, PPFIA2, PPIH, PPM1E, PPM1F, PPM1H, PPME1, PPP1CA, PPP1CC, PPP1R10, PPP1R13L, PPP1R1B, PPP1R9B, PPP2CB, PPP2R1A, PPP2R2A, PPP2R2C, PPP2R2D, PPP3CA, PPP3CB, PPP3R1, PPP6C, PPP6R1, PRAF2, PRDX1, PRDX2, PRDX3, PRDX5, PRICKLE2, PRKAA2, PRKACA, PRKACB, PRKAR1B, PRKAR2B, PRKCB, PRKCE, PRKRA, PRMT1, PRMT5, PRMT8, PRP4K, PRPS1, PRPSAP2, PRRC2B, PRRC2C, PRUNE1, PRXL2A, PSD, PSD3, PSIP1, PSMC1, PSMC2, PSMC3, PSMC4, PSMC5, PSMC6, PSMD1, PSMD12, PSMD13, PSMD14, PSMD2, PSMD3, PSMD4, PSMD6, PSMD9, PSMF1, PSMG2, PSPC1, PTEN, PTGES3, PTGR3, PTK2, PTK2B, PTPN11, PTPN23, PTPN5, PTPN9, PTPRD, PTPRE, PTPRS, PTRHD1, PUM1, PUM2, PURA, PURB, PURG, PYCR1, PYCR2, PYGB, PYGM, R3HDM2, RAB10, RAB11FIP2, RAB12, RAB14, RAB18, RAB1B, RAB21, RAB2A, RAB2B, RAB33A, RAB33B, RAB39B, RAB3A, RAB3B, RAB3C, RAB40C, RAB4B, RAB5A, RAB5B, RAB5C, RAB6A, RAB6B, RAB8A, RABGAP1, RABIF, RABL6, RACK1, RAE1, RAN, RANBP2, RANBP3, RAP1A, RAP1GAP, RAP2A, RAP2C, RAPGEF2, RAPGEF4, RARS1, RARS2, RASA3, RASAL1, RASGRF1, RASGRP2, RBFOX1, RBFOX2, RBFOX3, RBM14, RBM17, RBM25, RBM33, RBM39, RBMX, RBSN, RC3H2, RCC2, RDH11, REEP1, RER1, RERE, RFK, RFX3, RGS7, RHEB, RHOF, RHOT1, RIMS4, RIN1, RING1, RIPOR1, RIT2, RNF10, RNF2, RNF214, RNF216, RNH1, RNMT, RNPS1, RO60, ROGDI, RPH3A, RPL11, RPL13, RPL13A, RPL14, RPL15, RPL18, RPL18A, RPL19, RPL22, RPL23, RPL24, RPL26, RPL28, RPL29, RPL3, RPL30, RPL31, RPL34, RPL35A, RPL4, RPL5, RPL6, RPL7, RPL8, RPL9, RPLP0, RPLP1, RPLP2, RPN1, RPN2, RPS11, RPS13, RPS14, RPS15, RPS15A, RPS16, RPS17, RPS18, RPS20, RPS21, RPS23, RPS24, RPS25, RPS27A, RPS28, RPS3, RPS4X, RPS6, RPS6KA1, RPS6KA2, RPS7, RPS8, RPS9, RPSA, RRAGA, RRAGB, RRAGC, RRAS2, RRBP1, RTCB, RTN1, RTN3, RTN4, RUFY3, RUSC1, RUVBL1, RUVBL2, RYR2, SAFB, SAFB2, SAMD4A, SARM1, SARS2, SATB2, SBF1, SC5D, SCAMP1, SCAMP3, SCAMP4, SCAMP5, SCCPDH, SCD5, SCN1A, SCN9A, SCRN1, SCYL2, SDF2, SDF2L1, SDHA, SDHB, SDHC, SEC13, SEC23A, SEC24A, SEC31A, SEC61A1, SEC61A2, SEC61B, SEH1L, SELENOM, SERBP1, SERPINE2, SERPINH1, SESTD1, SET, SF1, SFPQ, SFXN1, SFXN3, SFXN5, SGIP1, SGSM1, SH2D3C, SH3BGRL, SH3GL1, SH3GLB1, SH3GLB2, SH3KBP1, SHANK1, SHANK2, SHC3, SHISA7, SHISA9, SHOC2, SHROOM2, SIPA1L1, SIPA1L3, SKP1, SLC12A5, SLC16A1, SLC16A2, SLC16A3, SLC17A7, SLC1A2, SLC1A3, SLC1A4, SLC25A1, SLC25A10, SLC25A11, SLC25A12, SLC25A17, SLC25A18, SLC25A20, SLC25A22, SLC25A25, SLC25A29, SLC25A3, SLC25A32, SLC25A33, SLC25A4, SLC25A44, SLC25A46, SLC25A5, SLC25A51, SLC27A4, SLC2A1, SLC2A3, SLC30A6, SLC32A1, SLC35B2, SLC39A7, SLC3A2, SLC4A10, SLC4A8, SLC6A6, SLC7A5, SLC9A7, SLITRK5, SMAP1, SMAP2, SMARCC2, SMG7, SMPD3, SMPD4, SNAP25, SNAP47, SNCA, SNCB, SNRPA1, SNRPD2, SNRPD3, SNTA1, SNX2, SON, SORBS2, SPAG9, SPAST, SPHKAP, SPTAN1, SPTBN1, SQSTM1, SRC, SRGAP2, SRM, SRP68, SRPK2, SRPRA, SRPRB, SRR, SRRM2, SRSF1, SRSF7, SSH2, SSR4, STAM, STARD9, STAT3, STAU1, STAU2, STIP1, STK39, STMN2, STOML2, STOX2, STRADA, STRAP, STRIP1, STRN4, STT3A, STX1A, STX1B, STXBP1, SUCLA2, SUCLG1, SUGP2, SUGT1, SULT4A1, SURF4, SV2A, SV2B, SYN1, SYN2, SYN3, SYNCRIP, SYNGAP1, SYNGR3, SYNM, SYNPO, SYNRG, SYP, SYT1, SYT5, TAB1, TAB2, TAB3, TANC1, TANC2, TAOK2, TAPT1, TARDBP, TBC1D10B, TBC1D24, TBCD, TBCE, TBK1, TBL1X, TBL1XR1, TCEAL5, TCF25, TCF4, TCP1, TECR, TEFM, TENM4, TET3, TGM3, THNSL1, THOP1, THRAP3, TIMM50, TIMMDC1, TIPRL, TJP1, TKT, TKTL1, TLCD3B, TLE5, TM7SF2, TM9SF3, TMEM120A, TMEM147, TMEM256, TMEM33, TMEM70, TMEM97, TMX1, TNIK, TNRC18, TNRC6B, TNRC6C, TOLLIP, TOM1L2, TOMM22, TOMM40, TOMM40L, TOMM70, TOP1, TPI1, TPM3, TPP2, TPPP, TRAF3, TRAP1, TRAPPC2, TRAPPC9, TRIM3, TRIM9, TRIO, TRIOBP, TRMT10C, TRNT1, TSC1, TSG101, TSLIG3A, TSN, TSPYL4, TTBK1, TTC1, TTC7B, TTC9, TTL, TTYH3, TUBA1A, TUBA1B, TUBA4A, TUBAL3, TUBB, TUBB2A, TUBB2B, TUBB3, TUBB4A, TUBB4B, TUBB6, TUBG1, TUFM, TUT4, TXN, TXNDC12, TXNDC5, U2AF2, U2SURP, UBA1, UBA2, UBA5, UBA6, UBAP2, UBAP2L, UBE2D3, UBE2I, UBE2L3, UBE2M, UBE2N, UBE2O, UBE2V1, UBE3C, UBR4, UBXN1, UCHL1, UFC1, UFM1, UFSP1, UPF1, UQCR10, UQCRC1, UQCRC2, UQCRFS1, UQCRH, UQCRQ, USO1, USP15, USP19, USP4, USP47, USP5, VAMP2, VANGL2, VAPA, VARS1, VASP, VBP1, VCP, VCPIP1, VDAC1, VDAC2, VDAC3, VIM, VIPAS39, VMP1, VPS18, VPS26B, VPS28, VPS33B, VPS35, VPS36, VPS37C, VPS45, VPS50, VPS51, VPS52, VSNL1, WARS1, WASF1, WASF3, WBP2, WDR18, WDR37, WDR45, WDR47, WDR5, WDR6, WDR7, WDR77, WDR82, WDR91, WDTC1, WIPI2, WNK2, XIAP, XKR4, XPO1, XPO7, YARS1, YBX1, YIF1A, YIF1B, YLPM1, YRDC, YTHDC1, YTHDF1, YTHDF2, YTHDF3, YWHAB, YWHAE, YWHAG, YWHAH, YWHAQ, YWHAZ, ZC2HC1A, ZCCHC14, ZCCHC2, ZDBF2, ZFR, ZMIZ1, ZSWIM8, ZWINT, ZYG11B, ZYX
